Source: Rummagene, which extracts columns of genes from supplementary tables. Genes are given as human symbols even where the study used another organism, and not in the table's order.

Genes (15): TMOD4, TNC, TPM2, EEF1A2, MYO9A, MSTN, TXNRD1, TRRAP, ACTB, LEF1, PIK3R1, MYL6B, MYH1, CASQ1, INSIG1
Column: 1471-2164-12-411.nxml--Unnamed_0
Caption: the two sheep breeds in the microarray analysis agreed with the qPCR results (Table **8**)  Validation of differential expression by quantitative PCR (qPCR)GeneEEF1A2TXNRD1INSIG1LEF-1TMOD4TPM2MYO9ATRRAPTNCPIK3R1ACTBMYL6BMYH1CASQ1MSTN

Paper: PMC3173453
